Paper: PMC2892459
Gene lists read by software from the paper's tables and supplementary files (Rummagene). Names were converted to human gene symbols, whatever the organism studied; row order is not kept.

Column: 1752-0509-4-63-S2.XLS-Interaction_Sheet_Jan-Unnamed_5
Caption: The pathway diagram presented here (Figure **2**)  Additional file 2List of Pathway Interactions and Supporting Publications. Interactions included in the pathway map are listed. Official HGNC (human gene nomenclature committee) gene symbols are used to name the interacting components and Entrez gene IDs are also provided. Interacting components are named as individual genes/proteins and also as they appear on the pathway where they may be interacting as part of a protein complex or with a modification (e.g. Phosphorylation). Interactions are described as they appear on the pathway, sub-cellular location and the NCBI-PubMed ID for supporting literature is provided. There are also columns to incorporate additional information (cell type, analytic method etc) where possible  Click here for file
Genes (254): APC, ATF1, B2M, BAD, BAK1, BAX, BCL2L1, BCL3, BIRC3, BTRC, CALR, CANX, CARD8, CARD9, CASP1, CASP3, CASP5, CASP8, CASP9, CCL19, CCL2, CCL5, CD14, CD74, CHUK, CIITA, CREB1, CREBBP, CTNNB1, CTSB, CTSF, CTSH, CTSL, CTSS, CTSV, CTSZ, CUL1, CUL2, CUL4A, CUL4B, CUL5, CXCL10, CXCL11, CXCL13, CXCL8, CXCL9, CYBB, CYCS, DDB1, DDB2, DEFA5, DHX58, DIABLO, DUSP1, EIF2AK2, ELOA, ELOB, ELOC, ERBIN, ERC1, FASLG, FOS, FOXO3, GBP1, GSK3B, H3C14, H4C14, HDAC3, HLA-B, HLA-DMB, HLA-DPA1, HLA-DPB1, HLA-DQA1, HLA-DQA2, HLA-DQB1, HLA-DQB2, HLA-DQB3, HLA-DRA, HLA-DRB1, HLA-DRB3, HLA-DRB4, HLA-DRB5, HMGA1, HSP90AA1, ICAM1, IFIH1, IFIT1, IFIT2, IFNA1, IFNAR1, IFNAR2, IFNB1, IFNG, IFNGR1, IKBKB, IKBKE, IKBKG, IL10, IL12B, IL15, IL18, IL1B, IL1R1, IL2, IL20, IL33, IL6, IRAK1, IRAK2, IRAK4, IRF1, IRF3, IRF5, IRF7, IRF9, JAK1, JAK2, JUN, LBP, LGMN, LRRC41, LY96, MAP2K1, MAP2K2, MAP2K3, MAP2K6, MAP3K1, MAP3K14, MAP3K7, MAP3K8, MAPK1, MAPK14, MAPK3, MAPK8, MAPKAPK2, MAPKAPK3, MAVS, MED8, MYD88, NCOR2, NDUFA13, NFKB2, NFKBIA, NFKBIB, NFKBIE, NFKBIZ, NLRC4, NLRP1, NLRP2, NLRP3, NOD1, NOD2, NOS2, OAS1, PDIA3, PDPK1, PIDD1, PLAU, PLSCR1, PREB, PSMA1, PSMA2, PSMA3, PSMA4, PSMA5, PSMA6, PSMA7, PSMB1, PSMB10, PSMB2, PSMB3, PSMB4, PSMB5, PSMB6, PSMB7, PSMB8, PSMB9, PSMC1, PSMC2, PSMC3, PSMC4, PSMC5, PSMC6, PSMD1, PSMD11, PSMD13, PSMD2, PSMD3, PSMD4, PSMD5, PSMD6, PSMD7, PSMD8, PSME1, PSME2, PYCARD, RBX1, REL, RELA, RELB, RIGI, RIPK1, RIPK2, RIPK3, RPS6KA1, RPS6KA2, RPS6KA3, RPS6KA4, RPS6KA5, SEC24A, SEC31A, SELP, SKP1, SKP2, SOCS1, SP100, STAT1, STAT2, STAT4, TAB1, TAB2, TAB3, TANK, TAP1, TAP2, TAPBP, TBK1, TICAM1, TICAM2, TIFA, TIMP1, TIRAP, TLR2, TLR6, TLR7, TLR9, TNF, TNFRSF1B, TNFSF10, TOLLIP, TP53, TRAF2, TRAF3, TRAF6, TRIP6, TYK2, UBA1, UBE2N, UBE2V1, VHL, WSB1, XIAP, YWHAQ, ZBP1

Column: 1752-0509-4-63-S2.XLS-Old-Interaction_list-Unnamed_5
Genes (243): APC, B2M, BAD, BAK1, BAX, BCL2L1, BCL3, BIRC3, BTRC, CALR, CANX, CARD8, CARD9, CASP1, CASP3, CASP5, CASP8, CASP9, CCL19, CCL2, CCL5, CD14, CHUK, CIITA, CREBBP, CTNNB1, CTSB, CTSF, CTSH, CTSL, CTSS, CTSV, CTSZ, CUL1, CUL2, CUL4A, CUL4B, CUL5, CXCL10, CXCL11, CXCL13, CXCL8, CXCL9, CYBB, CYCS, DDB1, DDB2, DEFA5, DHX58, DIABLO, EIF2AK2, ELOA, ELOB, ELOC, ERBIN, ERC1, FASLG, FOS, FOXO3, GBP1, GSK3B, H4C14, HDAC3, HLA-B, HLA-DMB, HLA-DPB1, HLA-DQB1, HLA-DQB2, HLA-DQB3, HLA-DRB1, HLA-DRB3, HLA-DRB4, HLA-DRB5, HMGA1, HSP90AA1, ICAM1, IFIH1, IFIT1, IFIT2, IFNA1, IFNAR1, IFNAR2, IFNB1, IFNG, IFNGR1, IKBKB, IKBKE, IKBKG, IL10, IL12B, IL15, IL18, IL1B, IL1R1, IL2, IL20, IL33, IL6, IRAK1, IRAK2, IRAK4, IRF1, IRF3, IRF5, IRF7, IRF9, JAK1, JAK2, JUN, LBP, LGMN, LRRC41, LY96, MAP2K1, MAP2K2, MAP2K3, MAP2K6, MAP3K1, MAP3K14, MAP3K7, MAP3K8, MAPK1, MAPK14, MAPK3, MAPK8, MAPKAPK2, MAPKAPK3, MAVS, MED8, MYD88, NCOR2, NDUFA13, NFKB2, NFKBIA, NFKBIB, NFKBIE, NFKBIZ, NLRC4, NLRP1, NLRP2, NLRP3, NOD1, NOD2, NOS2, OAS1, PDIA3, PDPK1, PIDD1, PLAU, PLSCR1, PREB, PSMA1, PSMA2, PSMA3, PSMA4, PSMA5, PSMA6, PSMA7, PSMB1, PSMB10, PSMB2, PSMB3, PSMB4, PSMB5, PSMB6, PSMB7, PSMB8, PSMB9, PSMC1, PSMC2, PSMC3, PSMC4, PSMC5, PSMC6, PSMD1, PSMD11, PSMD13, PSMD2, PSMD3, PSMD4, PSMD5, PSMD6, PSMD7, PSMD8, PSME1, PSME2, PYCARD, RBX1, REL, RELA, RELB, RIGI, RIPK1, RIPK2, RIPK3, RPS6KA1, RPS6KA2, RPS6KA3, SEC24A, SEC31A, SELP, SKP1, SKP2, SOCS1, SP100, STAT1, STAT2, STAT4, TAB1, TAB2, TAB3, TANK, TAP1, TAP2, TAPBP, TBK1, TICAM1, TICAM2, TIFA, TIMP1, TIRAP, TLR2, TLR6, TLR7, TLR9, TNF, TNFRSF1B, TNFSF10, TOLLIP, TP53, TRAF2, TRAF3, TRAF6, TRIP6, TYK2, UBA1, UBE2N, UBE2V1, VHL, WSB1, XIAP, YWHAQ, ZBP1
